Gene lists read by software from the paper's tables and supplementary files (Rummagene). Names were converted to human gene symbols, whatever the organism studied; row order is not kept.

Genes (19): ANXA2, ATP1A1, CYCS, EEF2, EIF3H, FASN, GPI, H2BC12, H4C1, HLA-B, ITGB1, MT-CO2, NPM1, PKM, PLOD2, SOD1, SOD2, TK1, VTN
Column: thnov14p6947s1.pdf-1-Unnamed_1

Genes (18): ACLY, ACTC1, B2M, BASP1, ENG, EPHA2, ITGA3, LACTB, MANF, NAMPT, PSMB1, RPL10, RPL22, RPS18, S100A10, SNRPD2, SSR4, UBA1
Column: thnov14p6947s1.pdf-2-POR

Genes (8): FHL2, JPT1, MOGS, MYOF, RPL6, SF3B3, STOML2, ZYX
Column: thnov14p6947s1.pdf-3-EXOSC10

Genes (7): CREB1, FTH1, GAPDH, GPX4, HMOX1, JUN, MUC5AC
Column: thnov14p6947s1.pdf-13-CREB1

Paper: PMC11610143
